Paper: PMC10834962
Gene lists read by software from the paper's tables and supplementary files (Rummagene). Names were converted to human gene symbols, whatever the organism studied; row order is not kept.

Column: 12276_2023_1142_MOESM1_ESM.pdf-1-HERC3
Genes (42): WWP2 FUS FBXO9 FBXL14 KAT2A TRIM37 FBXL2 AMFR ZNRF2 ZSWIM2 HERC1 LTN1 FBXL17 FBH1 PJA2 FBXL7 FBXL8 FBXL22 MID1 FBXO4 TRIM25 TTC3 FBXL3 FBXO6 FBXW12 TBL3 FBXO3 FBXO17 UBR5 TRIM63 CNOT4 TAF5 FBXW10 FBXL20 FBXO44 FBXL5 SCAF11 RAE1 FBXO45 ZNRF1 FBXO24 FBXO10

Column: 12276_2023_1142_MOESM1_ESM.pdf-2-FBXO15
Genes (43): RAG1 TRIM6 HERC5 TRIM26 FBXW4 WDR5 KATNB1 RNF183 SMURF1 TRIM5 UBOX5 FBXO33 TRIM4 FBXW9 RNF130 FBXO41 FBXW8 FBXO39 FBXO8 GNB3 TRIM27 SYTL4 WDR47 TRIM50 SHPRH SMURF2 PLAA HLTF FBXO48 TRIM41 BRWD1 DCAF7 FANCL ARIH1 NLE1 TRIM17 TRIM38 WDR12 ZBTB11 TRIM62 TRIM7 RNF139 BFAR

Column: 12276_2023_1142_MOESM1_ESM.pdf-3-WDR61
Genes (43): TRIM15 HERC6 TRIM13 PRKN HECW1 GNB2 MARCHF7 TRIM54 IRF2BP1 HECTD3 AREL1 SEC13 PRPF4 CIAO1 ITCH RMND5A HECW2 SALL1 TRIM46 FBXO5 TRIM35 PRC1 TLE2 STRN4 TRIM36 CCNB1IP1 FBXL18 TRPC4AP HACE1 CCNF TRIM10 HECTD2 RBSN HERC4 NFX1 LRSAM1 WDR77 ZMIZ1 PAFAH1B1 TRIM71 TRIM67 TRIM49B G2E3

Column: 12276_2023_1142_MOESM1_ESM.pdf-4-TRIM34
Genes (43): WSB2 EED CDCA3 RBBP4 SEH1L TRIM72 ECT2L TRIM52 TRIM48 TRIM9 TRIM68 TRIM74 GEMIN5 RNF11 TRIM60 DDB2 UBE3B PWP2 CDC20 WDSUB1 ZNRF3 TRIM55 FBXO16 UBE3C NUP43 THOC6 TRIM49 TRIM2 TRIM45 PHF21A RBBP7 TRIM56 FBXO46 GNB1 TRIM65 RNF103 TRIM58 RACK1 TRIM73 DCAF13 CORO7 PLRG1 TRIM61

Column: 12276_2023_1142_MOESM1_ESM.pdf-5-PHC1
Genes (43): NSMCE2 CSTF1 TRIML1 RBCK1 TRIM32 BMI1 SOCS5 RING1 ELOA TMF1 TEP1 NEURL1 KDM2A RC3H1 RNF111 OSTM1 ZMIZ2 MGRN1 RWDD3 IRAK4 RBBP5 MNAT1 CHFR APAF1 DCAF6 TRIML2 LITAF BCL6B RNF4 SOCS7 FZR1 BARD1 MALT1 RABGEF1 RBX1 BUB3 FANCC TLE1 SOCS3 WDR3 BABAM2 RNF144A NSMCE1

Column: 12276_2023_1142_MOESM1_ESM.pdf-6-RNF10
Genes (43): RNF32 RNF6 SOCS6 FBXO21 BTBD1 POC1A FANCF PCGF6 HSPA8 WDTC1 FBXO28 RNF115 ZFP91 ASB13 RNF43 CKS1B PEX7 UNKL FBXO30 GNB5 NEURL2 PAAF1 SPSB4 PWP1 RNF207 POC1B ASB2 MKRN3 PHIP XIAP PHRF1 PHF14 GTF3C2 RNF149 GRWD1 RC3H2 KEAP1 EIF3I FANCE WDR37 BIRC7 GZF1 TAF5L

Column: 12276_2023_1142_MOESM1_ESM.pdf-7-SMU1
Genes (30): TRIM64C MLST8 TRIM64B WDR1 TBL1Y AURKB AAMP TLE3 WDR41 VHL TRIM43 DNAAF10 EIPR1 ZEB2 WDR18 WDR48 FBXO32 SPSB2 WDHD1 RMND5B KDM1B WDR6 DCUN1D1 SPSB1 MED8 WDR82 ERCC8 CBX4 UBE2D1 KLHL20
